Paper: PMC7876566
Gene lists read by software from the paper's tables and supplementary files (Rummagene). Names were converted to human gene symbols, whatever the organism studied; row order is not kept.

Column: v1.xml-Table_1-Gene_Symbol
Genes (33): ABL1, ALOX5, AR, ARHGEF1, CACNA1S, CAMKK2, CDC42, DRD2, EGFR, FCGR1A, GRIA1, HTR1A, HTR4, KDR, MET, MTOR, MYH2, NFKB1, NOTCH1, NPC1L1, PCK1, PDE4A, PDK2, PGR, PLCG1, RPS6KA1, SHH, SMO, TACR2, TACR3, TBXA2R, TGFBR1, WNT1
